Gene lists read by software from the paper's tables and supplementary files (Rummagene). Names were converted to human gene symbols, whatever the organism studied; row order is not kept.

Genes (5): ATM BRCA1 BRCA2 CHEK2 TP53
Column: bcr1669.nxml--Gene
Caption: recombination hot-spots. A set of nine tag SNPs were identified using the tagSNPsv2 program [**1**]  SNP tagging details and data for each geneATMBRCA1BRCA2CHEK2TP53

Paper: PMC1868915
